Paper: PMC12502445
Gene lists read by software from the paper's tables and supplementary files (Rummagene). Names were converted to human gene symbols, whatever the organism studied; row order is not kept.

Column: 13020_2025_Article_1205.nxml-Table_1-Target_name
Genes (5): AKT1 CXCL8 IL6 TLR4 TNF
